Paper: PMC12204624
Gene lists read by software from the paper's tables and supplementary files (Rummagene). Names were converted to human gene symbols, whatever the organism studied; row order is not kept.

Column: pbio.3002738.s006.xlsx-Genome-wide_siRNA_hits-Gene_Symbol
Genes (236): A1BG, ACE2, ACOT13, ADAM20, ADAMTSL1, ADARB2, ADGRD1, ALKBH3, AMY1B, ANKRD16, ANKRD9, AP1G1, APEX1, APLN, ARF6, ARID3B, ATP6V0C, ATP6V1E2, BCAN, BICD2, BIRC2, BNIPL, BUB1, C8orf58, CACNA1E, CAPN1, CAST, CCDC3, CCND3, CDC34, CEBPB, CENPE, CETN3, CFHR2, CHRNB2, CIPC, CLIP1, CLNS1A, CLTC, CMTM1, CNGA3, CNGB1, CNKSR2, COL26A1, COPB1, CPT1B, CTNNA1, CTTN, DAZAP2, DIP2C, DMKN, DNAJB1, DOLPP1, EEF1E1, EGLN2, EIF4EBP2, EMD, ESRRG, FBXL12, FBXO17, FBXO31, FIGN, FSCN3, FUT2, FZD6, GAGE8, GBF1, GJA4, GJB3, GJC1, GLCCI1, GLE1, GLI4, GRK2, H1-10, HSPG2, IFI27L1, IPO4, ITGB1BP1, ITIH4, JAK1, JMJD6, KCNK7, KDM1A, KDM5B, KIF25, KRTAP4-4, KYAT1, LAMC2, LCTL, LEPR, LILRA5, LIME1, LONRF2, LRFN3, LRP2BP, LRRC8A, LUC7L, LY6D, MACROH2A2, MAGEB3, MAL, MAML3, MAPK11, MED14, MIDN, MIEF2, MIP, MLC1, MRPL54, MSMB, MXI1, MYL1, MYO18A, NAV2, NCF2, NDUFB3, NDUFB5, NEURL1, NHERF4, NHSL3, NR4A2, NTRK3, NUDT2, OR14K1, OR2S2, OR2T3, OR4B1, OR4N2, OR5H1, OR5H2, OR5V1, OSTM1, P2RX2, PBK, PCDHGC5, PCNP, PDGFRA, PEF1, PEX10, PFKFB3, PGK1, PHF11, PIAS1, PIGQ, PIP5KL1, PLA2G1B, PLOD1, PLS1, PLSCR1, POLA1, POLD4, POLR3A, PPCDC, PPP1R14C, PPP1R3F, PSAPL1, PTPRN2, RAB3GAP1, RAB42, RBM25, RCE1, RGPD1, RNF24, RNF32, RNF38, RPL36, RUNDC3B, SAMD15, SCO2, SEC14L2, SEMA3F, SERPINA12, SERPINB12, SF3A2, SIDT2, SLA, SLC35B2, SLC39A5, SLC9A7, SLITRK2, SLN, SPRN, SPSB3, SRP72, SRR, STH, STMN1, STRAP, STRN4, SUPT6H, TAAR2, TARS2, TAS2R16, TBX10, TCP10L, TESK2, TEX13B, THAP10, TIMM44, TLCD3B, TMCC1, TMPRSS2, TREML1, TRIM33, TRIM8, TRIO, TSSC4, TTN, TTYH2, UBR5, UBTF, UIMC1, UQCRB, USF3, USH1G, USHBP1, VN1R2, VPS26C, VTI1B, WDR82, WFDC2, WHR1, WTAP, YWHAB, ZBTB45, ZDHHC13, ZNF101, ZNF2, ZNF256, ZNF300, ZNF331, ZNF396, ZNF433, ZNF443, ZSCAN20

Column: pbio.3002738.s007.xlsx-Unique_host_factors-Gene_Name
Genes (238): A1BG, ACOT13, ACSM5, ADAMTSL1, ADARB2, ALKBH5, AMY1B, ANKRD16, ANKRD37, ANKRD9, APEX1, APLN, ARF6, ARID3B, ARL14, ATG16L2, ATP6V1E2, BCAN, BICD2, BIRC2, BNIPL, C11orf16, C11orf24, C11orf87, C12orf76, C1orf115, C20orf141, C8orf58, C8orf82, CACNA1E, CAPN1, CATSPERG, CCDC3, CCDC89, CDC34, CENPX, CETN3, CIPC, CLNS1A, CNGB1, CNKSR2, COL26A1, COPB1, COQ9, CPT1B, CTTN, CUL9, DAGLA, DBNDD2, DIP2C, DMKN, DNAJB1, DNAJC22, DTD2, DYDC2, EEIG1, EEPD1, EGLN2, EIF4EBP2, ELMOD1, EMD, ERC2, FAM209A, FAM76B, FAM78A, FBXL12, FBXO17, FBXO31, FHDC1, FIGN, FRRS1L, FSCN3, GAGE2C, GAGE2E, GBF1, GBP6, GJB3, GJD3, GLCCI1, GLE1, GLI4, GPN2, H1-10, HEPACAM, HSPG2, IER5L, IFI27L1, IPO4, ISLR2, ITGB1BP1, ITIH4, KCNK7, KDM5B, KLHDC8A, KRTAP4-4, KYAT1, LAMC2, LCTL, LEO1, LILRA5, LIME1, LONRF2, LRFN3, LRRC8A, LUC7L, LY6D, MACROH2A2, MAGEB3, MAL, MAML3, MAPK11, METTL2A, MIDN, MIEF2, MIP, MOB2, MON1A, MRPL54, MSMB, MYL1, MYO18A, NABP2, NADK, NAIF1, NAV2, NBPF11, NDUFB3, NDUFB5, NHERF4, NHSL3, NUDCD3, OBSL1, OR2S2, OR2T3, OR4B1, OR4N2, OR5H1, OR5H2, OR5V1, OSTM1, P2RX2, PABPN1L, PCDHGC5, PCNP, PEF1, PGA4, PHF11, PLEKHA7, PLEKHG7, PLS1, POLD4, POLR3A, PPCDC, PPP1R14C, PPP1R3F, PRLH, PRR13, PRR30, PSAPL1, RAB3GAP1, RAB42, RBM25, REEP1, RELL2, RGPD1, RNF32, RPL36, RTL8A, RTP5, RUNDC3B, SAMD1, SAMD15, SAYSD1, SDHAF2, SEMA3F, SERPINA12, SF3A2, SHE, SIDT2, SLA, SLC39A5, SLC60A1, SLC9A7, SLITRK2, SLN, SPSB3, STH, STMN1, STRN4, SZT2, TARS2, TAS2R16, TBC1D22A, TBC1D28, TBX10, TCP10L, TEX13B, THAP10, TIMM44, TLCD3B, TMCC1, TMEM231, TMPRSS2, TREML1, TRIM33, TRIM8, TSSC4, TSTD1, TTI2, TTLL7, TTYH2, UFSP1, UIMC1, USF3, USH1G, USHBP1, VN1R2, VPS26C, VPS37B, VTI1B, WFDC2, WHR1, WTAP, WWC3, YWHAB, ZBTB45, ZDHHC13, ZFP41, ZNF101, ZNF2, ZNF256, ZNF300, ZNF331, ZNF396, ZNF433, ZNF443, ZNF668, ZSCAN20

Column: pbio.3002738.s008.xlsx-Validated_host_factors-Gene_Symbol
Genes (119): ACE2, ADAMTSL1, ANKRD16, ANKRD37, ANKRD9, AP1G1, APLN, ARL14, ATP6V0C, BICD2, C12orf76, CCDC89, CLNS1A, CLTC, CNGB1, CNKSR2, COL26A1, COPB1, COQ9, CTNNA1, CUL9, DAGLA, DBNDD2, DMKN, DNAJC22, DYDC2, EEIG1, EEPD1, EIF4EBP2, FAM209A, FBXL12, FHDC1, FIGN, FSCN3, GAGE8, GBF1, GJC1, GLI4, H1-10, HEPACAM, HSPG2, IER5L, IFI27L1, IPO4, ISLR2, KCNK7, KDM5B, KRTAP4-4, LCTL, LEO1, LIME1, LRFN3, LUC7L, MACROH2A2, MAL, MAML3, MAPK11, MIP, MYL1, NABP2, NADK, NAV2, NBPF11, NDUFB3, NUDCD3, OBSL1, OR2S2, OR2T3, OR4B1, PCDHGC5, PEF1, POLD4, POLR3A, PPCDC, PPP1R3F, PRLH, PRR13, PRR30, RAB3GAP1, RAB42, RELL2, RNF32, RTL8A, RTP5, RUNDC3B, SAMD1, SCO2, SERPINA12, SIDT2, SLA, SLC35B2, SPSB3, STMN1, STRAP, STRN4, TARS2, TBX10, TEX13B, THAP10, TMPRSS2, TRIM33, TTI2, USH1G, USHBP1, VN1R2, VPS26C, VPS37B, WFDC2, WWC3, YWHAB, ZBTB45, ZDHHC13, ZFP41, ZNF101, ZNF2, ZNF331, ZNF396, ZNF668, ZSCAN20

Column: pbio.3002738.s009.xlsx-Validated_host_factors-Gene_Name
Genes (7): ACE2, AP1G1, ATP6V0C, CTNNA1, SLC35B2, STRAP, TMPRSS2

Column: pbio.3002738.s011.xlsx-Figure_3A-GeneName
Genes (10): ACE2, AP1G1, APLN, ATP6V0C, CLTC, COPB1, HSPG2, ISLR2, LIME1, TMPRSS2

Column: pbio.3002738.s011.xlsx-Figure_3B-GeneName
Genes (13): CCDC89, DAGLA, FBXL12, GJD3, MAML3, NABP2, PPP1R3F, RAB42, RUNDC3B, SLC35B2, STMN1, STRN4, ZNF668

Column: pbio.3002738.s011.xlsx-Figure_3C-GeneName
Genes (26): ADAMTSL1, ANKRD9, CTNNA1, DYDC2, EEIG1, FIGN, GBF1, H1-10, HEPACAM, IFI27L1, IPO4, LEO1, MIP, MYL1, NUDCD3, OBSL1, OR2S2, OR2T3, OR4B1, PRLH, RELL2, RTP5, SIDT2, TARS2, USH1G, VPS37B

Column: pbio.3002738.s011.xlsx-Figure_4A-GeneName
Genes (38): ACE2, ADAMTSL1, AP1G1, APLN, BICD2, CLTC, COL26A1, COPB1, DBNDD2, DNAJC22, DPP4, FBXL12, FHDC1, GBF1, GJD3, HSPG2, ISLR2, KCNK7, LEO1, LRFN3, MAL, MIP, MYL1, NABP2, NDUFB3, PEF1, PPCDC, PRR13, SIDT2, SLC35B2, TARS2, TMPRSS2, TRIM33, VPS26C, VPS37B, WFDC2, ZBTB45, ZDHHC13

Column: pbio.3002738.s011.xlsx-Figure_S2-Gene
Genes (93): ACE2, ANKRD16, ANKRD37, ANKRD9, AP1G1, BICD2, C11orf24, C12orf76, CCDC89, CLNS1A, CLTC, CNGB1, CNKSR2, COPB1, COQ9, CTNNA1, CUL9, DAGLA, DMKN, DNAJC22, DYDC2, EEIG1, EEPD1, EIF4EBP2, ELMOD1, FBXL12, FHDC1, FIGN, FSCN3, GBF1, GLI4, HSPG2, IER5L, IFI27L1, IPO4, KCNK7, KDM5B, KLHDC8A, LCTL, LEO1, LRFN3, LUC7L, MAL, MAML3, MAPK11, NABP2, NADK, NAV2, NBPF11, NDUFB3, NUDCD3, OBSL1, PEF1, PLEKHG7, POLD4, POLR3A, PPCDC, PPP1R3F, PRR13, RAB3GAP1, RAB42, RELL2, RNF32, RUNDC3B, SAMD1, SCO2, SIDT2, SLA, SLC35B2, SPSB3, STMN1, STRAP, STRN4, TARS2, THAP10, TMPRSS2, TRIM33, TTI2, USH1G, USHBP1, VPS37B, WFDC2, WWC3, YWHAB, ZBTB45, ZDHHC13, ZFP41, ZNF101, ZNF2, ZNF331, ZNF396, ZNF668, ZSCAN20

Column: pbio.3002738.s011.xlsx-Figure_S4A-GeneName
Genes (70): ACE2, ADAMTSL1, ANKRD16, ANKRD9, AP1G1, APLN, ATP6V0C, CCDC89, CLNS1A, CLTC, CNKSR2, COPB1, CTNNA1, DAGLA, DBNDD2, DYDC2, EEIG1, FBXL12, FHDC1, FIGN, GBF1, GJD3, H1-10, HEPACAM, HSPG2, IER5L, IFI27L1, IPO4, ISLR2, KCNK7, KLHDC8A, KRTAP4-4, LCTL, LEO1, LIME1, MAL, MAML3, MIP, MYL1, NABP2, NUDCD3, OBSL1, OR2S2, OR2T3, OR4B1, PPCDC, PPP1R3F, PRLH, PRR13, PRR30, RAB3GAP1, RAB42, RELL2, RNF32, RTP5, RUNDC3B, SERPINA12, SIDT2, SLC35B2, STMN1, STRAP, STRN4, TARS2, TMPRSS2, TRIM33, USH1G, VPS37B, ZBTB45, ZNF668, ZSCAN20
